Source: Rummagene, which extracts columns of genes from supplementary tables. Genes are given as human symbols even where the study used another organism, and not in the table's order.

Genes (11): F7, F9, F5, CD1A, CD1C, ATP5PF, F8, F2, CD1D, F3, F10
Column: Table_2.DOCX-0-Primer_name
Caption: primers to the 5′ and 3′ ends with restriction enzyme sites (Additional file 2: **Supplementary Table S2**)  Gene specific primers with restriction enzyme sites for full-length pVHL and HIF-α isoforms  Click here for additional data file

Paper: PMC7235411
